Gene lists read by software from the paper's tables and supplementary files (Rummagene). Names were converted to human gene symbols, whatever the organism studied; row order is not kept.

Genes (726): ACE ACHE ACP1 ACP5 ACP6 ADA2 ADAM12 ADAM19 ADAM22 ADAM23 ADAMTS13 ADGRE2 ADH4 ADH5 ADH7 ADIPOQ ADM AFM AFP AGT AHSG AKR1A1 AKR1B1 AKR1C1 AKR7A2 ALCAM ALDH3A1 ALPG ALPP AMY1A AMY2B ANG ANGPTL1 AOC1 AP1G2 APCS APMAP APOA1 APOA5 APOB APOBEC3G APOF APOH APOL1 ARFIP1 ARHGAP1 ARSB ART3 ART4 ASIP ASPH ASPN ATP1B2 AZU1 B3GALT6 B3GAT3 B3GLCT B3GNT8 B4GALT1 B4GALT2 B4GALT6 BCAN BOC BPI BPIFA2 BPIFB1 BPNT2 BST1 BTD BTNL8 C1QC C1QL1 C1QTNF3 C1QTNF5 C1RL C1orf56 C3 C4BPA C5 C7 C9 CA1 CA10 CA13 CA3 CA6 CA8 CACNA2D3 CALCOCO2 CAPG CASP3 CBLN1 CBLN4 CBR1 CBR3 CCDC126 CCL14 CCL15 CCL16 CCL18 CCL23 CCL25 CCL27 CCL3L1 CCL4 CCL4L1 CCL5 CCL8 CCN2 CCN4 CCN5 CCNH CD14 CD177 CD200R1 CD274 CD300A CD300C CD300E CD33 CD48 CD55 CD59 CD5L CD7 CD8A CDCP1 CDH11 CDNF CDON CEL CFH CFHR1 CFHR4 CFHR5 CFI CHIT1 CHL1 CHRDL2 CHST12 CHST9 CKM CLEC11A CLEC12A CLEC1B CLEC3B CLEC4C CLIC5 CLMP CLN5 CLPS CNDP1 CNP CNTFR CNTN1 CNTN2 CNTN4 CNTN5 CNTNAP2 COCH COL15A1 COL18A1 COL6A1 COLEC12 CP CPA4 CPB1 CPB2 CPM CPNE1 CPQ CPXM1 CPZ CREB3L4 CREG1 CRELD1 CRHBP CRISP2 CRISPLD2 CRLF1 CROT CRP CRTAC1 CRTAM CRYZ CSF1 CSF2RB CSGALNACT2 CST1 CST2 CST3 CST4 CST5 CST6 CST7 CTRB1 CTSB CTSC CTSD CTSF CTSH CTSS CXCL10 CXCL11 CXCL16 CXCL6 CYB5D2 CYTL1 DCBLD2 DEFA1 DEFB1 DEFB104A DKK1 DKK2 DKK3 DLK1 DLL1 DNAJC30 DNER DPEP1 DPP7 DPT DSC2 DSG2 DUT DYNLL2 EBI3 ECH1 ECM1 EDAR EFEMP1 EGF EMILIN3 ENDOU ENPP5 ENPP7 ENTPD1 ENTPD5 EPHA2 EPHB2 EPHB6 ERAP1 ERAP2 ERLEC1 ERO1B ESAM ESD EVA1C F10 F11 F13B F7 FABP1 FAH FAM151A FAM171B FAM20A FAM3B FAM3D FBLN1 FCER2 FCGR2B FCGR3B FCN1 FCN2 FCN3 FCRL1 FCRL3 FCRL4 FCRL6 FETUB FGF2 FGFBP3 FGFR3 FGL1 FKBP7 FLRT2 FLRT3 FLT4 FMOD FN1 FRZB FSTL1 FTCD FUT3 FUT5 FUT8 GAA GALNT16 GALP GDI2 GFRA1 GFRA2 GFRAL GGH GHR GKN2 GLCE GLO1 GLRX2 GLTPD2 GNLY GNMT GNPTG GNRH2 GP1BA GP5 GP6 GPC1 GPC5 GPNMB GPX7 GRAMD1C GRN GSN GSTA1 GSTM3 GSTO1 GSTP1 GZMM H6PD HAVCR2 HBZ HDGF HDHD2 HGFAC HIBCH HP HPGDS HPSE HPX HS6ST1 HSD17B14 HSP90B1 HSPB1 ICAM1 ICAM5 ICOSLG IDO1 IDUA IFI16 IFNAR1 IFNLR1 IGDCC4 IGF2R IGFBP5 IGFBP7 IGFLR1 IGLL1 IL10RB IL11RA IL12B IL12RB2 IL15RA IL16 IL17RA IL17RB IL17RD IL18 IL18R1 IL18RAP IL1R1 IL1R2 IL1RAP IL1RN IL23R IL27RA IL36R IL5RA IL6ST IL7 IL7R INPP5B ISG15 ISLR2 ITIH2 ITIH5 JAM3 KDR KIAA1549L KIAA2013 KLK10 KLK13 KLK7 KLK8 KLRB1 KNG1 KYAT3 LAG3 LAMC2 LANCL1 LBP LCT LEAP2 LECT2 LEPR LGALS2 LGALS3 LGALS3BP LGALS4 LGALS9 LGMN LHB LILRA3 LILRA4 LILRA5 LILRA6 LILRB1 LILRB2 LILRB5 LIPN LMAN2L LMNB1 LPA LRIG3 LRP11 LRP12 LRP8 LRPAP1 LRRC15 LRRC4C LRRN1 LSAMP LY9 LYVE1 MAN1A2 MAN1C1 MAN2B2 MANBA MANEA MANF MANSC1 MANSC4 MAPK13 MAPKAPK2 MATN4 MBL2 MCAM METTL24 MFAP2 MFGE8 MGAT2 MGAT4B MGP MIA MMP1 MMP10 MMP12 MMP7 MMP8 MMP9 MPO MRC2 MSMB MTHFS MTRF1L MXRA7 MYORG NAAA NAGK NAGPA NCAM1 NCAM2 NCR1 NEGR1 NELL1 NEO1 NFASC NID2 NLGN2 NMB NMRAL1 NOG NPNT NPPB NPTX1 NPTXR NPW NQO1 NQO2 NRP1 NRP2 NT5C NTM NTN1 NTN4 NTNG1 NTRK3 NUDT12 NUDT9 OAF OAS1 OBP2B OLFM1 OLFM2 ORM1 OSCAR OSMR OXT PAM PATE4 PCBD1 PCDH9 PCOLCE PCOLCE2 PCSK1 PCSK9 PCYOX1 PDCD1LG2 PDCD5 PDE5A PDGFD PDGFRB PDIA3 PDIA5 PDLIM4 PEAR1 PEBP1 PENK PF4V1 PGLYRP1 PGLYRP2 PGM1 PI3 PIANP PIGR PIP PKDCC PLA2G2A PLA2R1 PLAT PLAU PLAUR PLEKHA7 PLG PLXNA1 PLXNB2 PLXNC1 PNLIPRP2 POFUT1 POFUT3 POGLUT1 POGLUT3 POMGNT2 POSTN PPA1 PPID PPIE PPIL1 PPT1 PRCP PRDX6 PREP PROK2 PRSS22 PRSS57 PRTN3 PRXL2A PSAP PSAPL1 PSG3 PSG4 PSMB1 PTGDS PTGFRN PTGR1 PTHLH PTN PTPRU PXDN PYY PZP QDPR QPCT QPCTL QSOX1 QSOX2 RAB6B RARRES1 RARRES2 RBP4 RECQL REG1A REG3G REG4 RELT RET RETN RFESD RGMA RGMB RIDA RMDN1 RNASE1 RNASE2 RNASE3 RNASE4 RNASE6 RNPEP ROR1 RPN1 RRM2B RSPO3 RSPO4 RTN4R S100A4 S100A7 SCARF1 SCARF2 SCG3 SCUBE1 SECTM1 SELL SELP SELPLG SEMA3C SEMA3E SEMA3G SEMA4C SEMA4D SEMA5A SERPINA1 SERPINA11 SERPINA3 SERPINA4 SERPINE2 SERPINF1 SERPINF2 SFRP4 SFTPB SHANK3 SHBG SHMT1 SIGLEC12 SIGLEC14 SIGLEC6 SIGLEC7 SIGLEC9 SIRPA SIRPB1 SIRPG SLAMF7 SLITRK3 SMOC1 SMPD1 SNCA SOD3 SPARCL1 SPATA20 SPINK1 SPINK2 SPINK5 SPINK6 SPINT2 SPINT3 SPOCK2 SPOCK3 SPON1 SPON2 SRL ST3GAL1 ST3GAL6 ST6GALNAC6 SULT2A1 SVEP1 SWAP70 TAPBPL TCN1 TCN2 TEK TEPSIN TF TFF1 TGFB1 TGFBI THBS2 THBS4 THSD1 TIE1 TIMP2 TIMP3 TIMP4 TIRAP TMEM106B TMEM132A TMEM132C TMEM132D TMEM190 TNFAIP6 TNFRSF10B TNFRSF11A TNFRSF19 TNFRSF6B TPST1 TPST2 TREM1 TREM2 TREML1 TREML2 TXNDC15 TYMP TYRO3 UBASH3B UCMA UGT1A6 ULBP3 UNC5C UNC5D UROS UST UXS1 VAV1 VEGFA VEGFC VIT VSIR VWA2 VWC2 WARS1 WFDC1 WFDC5 WFIKKN1 WFIKKN2 XCL1 XXYLT1 ZG16B
Column: medi-105-e50487-s002.xlsx-Supplementary_Table_2-Unnamed_1

Paper: PMC13593309
